Paper: PMC9942321 (part 1 of 2)
Source: Rummagene, which extracts columns of genes from supplementary tables. Genes are given as human symbols even where the study used another organism, and not in the table's order.

Column: 12916_2023_2766_MOESM1_ESM.xlsx-S1-Unnamed_1
Caption: differential gene expression across different time windows were assessed in monocytes (M, Additional file **1**)  Additional file 1: Table S1. Differentially expressed genes (DEGs) significant to time point (TP) p-value < 0.02 on the contrasts IS TP vs. VRFC (TP0). Table S2. Enriched canonical pathways overrepresented in all time points (TP) (Fisher's p-value < 0.05). Table S3. Predicted upstream regulators in all time points (TP) (Fishers' p-value < 0.05). Table S4. Differentially expressed genes (DEGs) distributed per GEDI map tile based on Pearson's correlation of gene expression values. Table S5. Differentially expressed genes (DEGs) distributed per SOM profile based on Euclidean distance. Table S6. GO terms for biological processes enriched in the SOM profiles from Fig. 6. Table S7. Subject demographics and relevant clinical characteristics in the time bins analyzed after regrouping per IS etiology. Table S8. Differentially expressed genes (DEGs) significant to time point (TP) p-value < 0.02 on the contrasts IS TP-IS etiology vs. VRFC (TP0). Table S9. DEGs distributed per SOM profile in all IS etiologies, based on Euclidean distance. Table S10. GO terms for biological processes enriched in the SOM profiles from Fig. 9, for all IS etiologies. Table S11. Genes in WGCNA modules associated time (h). Table S12. Hub genes in the modules significant to time (h). Table S13. HumanBase functional clustering of hub genes from time-associated modules and their corresponding gene ontology terms. Table S14. Correlation between NIHSS at admission and expression of time-associated hub genes
Genes (1855): AARS1, ABCA1, ABCA2, ABCA6, ABCB6, ABCC3, ABCD3, ABCF2, ABHD17B, ABHD4, ABHD5, ABI1, ABTB1, ABTB3, ACAA1, ACADVL, ACAP1, ACBD5, ACER3, ACOT8, ACP3, ACSF3, ACSL1, ACSL3, ACSL4, ADA, ADAM22, ADAM9, ADAMTS1, ADAMTS14, ADAMTS8, ADAMTSL4, ADAP2, ADCY8, ADGRD1, ADGRE2, ADNP2, AEN, AFAP1L2, AFDN, AFF4, AGAP1, AGFG1, AGL, AGPAT3, AGR2, AGTPBP1, AGTRAP, AHCYL1, AIMP2, AKAP3, AKAP4, ALAS2, ALDH3B1, ALG3, ALG5, ALK, ALKBH1, ALKBH7, ALKBH8, ALMS1, ALOX5, AMER3, AMN1, AMOTL1, AMPD3, AMPH, ANGPT1, ANKEF1, ANKRD18A, ANKRD24, ANKRD45, ANKRD63, ANO4, ANP32A, ANXA11, ANXA8, AP1B1, AP1S2, AP2S1, AP3B2, AP3M1, AP4M1, AP5Z1, APBA1, APBB3, APC, APH1B, APLP1, APMAP, APOBEC3B, APPL2, AQP11, AQP12B, AR, AREL1, ARFIP1, ARHGAP20, ARHGAP22, ARHGAP26, ARHGAP29, ARHGAP30, ARHGAP31, ARHGEF16, ARHGEF26, ARHGEF37, ARHGEF4, ARID3A, ARID3B, ARID4A, ARL11, ARL16, ARL3, ARL5C, ARMH3, ARNT, ARPC5, ARPP21, ARRB2, ARSB, ASAH2, ASAP1, ASB3, ASB6, ASF1B, ASGR1, ASGR2, ASH2L, ASTL, ASXL2, ATG14, ATG4C, ATG5, ATG7, ATG9A, ATOSB, ATP1A2, ATP1B3, ATP5F1E, ATP5MC1, ATP5MF, ATP6V0C, ATP6V1E1, ATXN1, ATXN2, ATXN7L1, AURKB, AURKC, AVL9, AVPR1B, AXDND1, B3GAT2, B3GNT7, BACE1, BACH1, BAG5, BAIAP2L2, BANF1, BARX2, BASP1, BATF3, BAZ2B, BBS2, BCAT1, BCKDK, BCL2L11, BCL2L2, BCLAF1, BCO2, BCR, BECN1, BEST1, BICC1, BICD2, BLOC1S2, BLZF1, BMAL1, BMP2K, BMPER, BNC1, BOLL, BORA, BPGM, BRCA2, BRDT, BRIX1, BRMS1, BTBD6, BTNL3, BTNL9, BUB1B, BUD31, C11orf24, C12orf57, C16orf89, C1QB, C1RL, C1orf162, C1orf35, C1orf56, C2CD4D, C3orf62, C3orf70, C4A, C4orf36, C5, C5orf58, C6orf47, C6orf89, C9orf85, CA11, CA13, CA2, CA8, CAB39, CABIN1, CABP4, CACNA1A, CACNA1E, CACNA2D4, CADM4, CALB1, CALM3, CAMKK2, CAMKV, CANT1, CAPN1, CAPN14, CAPN9, CAPNS1, CAPNS2, CARD9, CARF, CARHSP1, CARS1, CASP5, CASP8, CASQ1, CASS4, CATSPERG, CCDC107, CCDC121, CCDC180, CCDC187, CCDC191, CCDC28B, CCDC33, CCDC62, CCDC69, CCDC80, CCDC88B, CCDC88C, CCDC93, CCER1, CCL28, CCL4L2, CCNB3, CCNG2, CCPG1, CCR2, CCT4, CCZ1, CD101, CD163L1, CD209, CD24, CD244, CD300C, CD300E, CD4, CD44, CD5, CD52, CD58, CD59, CD63, CD93, CD99, CD99L2, CDA, CDC34, CDC42SE1, CDHR3, CDIN1, CDK4, CDKN2B, CDON, CDYL, CELSR1, CENPQ, CEP126, CEP162, CEP63, CEP78, CEP85, CES4A, CFAP263, CFAP46, CFAP97D1, CGNL1, CHADL, CHD6, CHD7, CHD8, CHERP, CHID1, CHL1, CHMP2A, CHMP2B, CHMP4A, CHN2, CHRNA10, CHRNA9, CHST11, CHTF18, CHTF8, CIAO2A, CILK1, CILP2, CIMIP7, CIROZ, CITED4, CKAP2, CKAP2L, CLASP1, CLEC10A, CLEC18A, CLIC1, CLIC5, CLIP1, CLK3, CLSTN3, CLTA, CLVS1, CLXN, CMIP, CMTM4, CMTM7, CNBD2, CNN3, CNTN2, CNTNAP5, CNTROB, COA6, COASY, COG8, COL17A1, COL21A1, COL4A5, COLGALT1, COMMD4, COMT, COP1, COPZ2, COX7A2, COX7A2L, CPAP, CPEB3, CPEB4, CPLANE1, CPNE9, CPQ, CPSF4, CPVL, CR1, CREB1, CREB3L2, CREB5, CRLS1, CRTC3, CS, CSF1R, CSF2RB, CST5, CT55, CTNNA1, CTNNAL1, CTNNB1, CTNND1, CTNS, CTPS1, CTSB, CTSK, CTSO, CTTNBP2NL, CUL3, CXCL16, CXCL2, CXCL3, CXCR4, CYB561D2, CYB5D2, CYB5R1, CYB5R3, CYB5R4, CYBA, CYBC1, CYFIP1, CYP20A1, CYP2U1, CYSLTR2, CYTH2, DAAM2, DAB2, DAGLA, DAGLB, DBX1, DCAF4, DCAKD, DCK, DCP2, DCTN2, DCTPP1, DDAH2, DDI2, DDX25, DDX49, DDX54, DEF6, DEF8, DEFA4, DEGS2, DENND1A, DEPDC5, DERA, DGKD, DHCR24, DHRS13, DHX16, DIAPH1, DIAPH2, DIO2, DIP2B, DIRAS1, DISP3, DLGAP2, DMC1, DMKN, DMPK, DNAH10, DNAH7, DNAJB5, DNAJC5, DNM1L, DNM2, DNMT3A, DNPEP, DNPH1, DOCK1, DOCK4, DOCK5, DOCK6, DOCK7, DOK3, DPYD, DRC11, DRGX, DSC2, DSE, DUS3L, DUSP18, DUSP22, DUSP3, DUSP6, DVL1, DYNC1LI2, DYNLL1, DYNLRB1, DYNLT2, DYSF, E2F8, ECEL1, ECHDC3, ECPAS, EDF1, EEF1AKMT3, EFCAB6, EFEMP2, EFHD2, EFNA1, EIF1, EIF2S1, EIF3H, EIF4A3, EIF4E3, EIF4ENIF1, EIF4G3, EIF5, EIF5B, ELAVL4, ELFN2, ELL, ELMOD1, ELOA, ELOVL6, EME1, EME2, EMILIN2, EML1, EML5, EMSY, ENPP1, ENTPD1, EOGT, EPB41L3, EPB41L4A, EPOP, EPRS1, EPS8, EPS8L1, ERAL1, ERCC1, ERCC3, ERI1, ERICH1, ESRRA, ETFB, EVL, EXOC3, EXOC4, EXOC6, EXOSC6, EXT1, F11, F5, F8A2, FAAP100, FAM120B, FAM124B, FAM135B, FAM13A, FAM156A, FAM163A, FAM20A, FAM217B, FAM222A, FAM227B, FAM32A, FAM50A, FANCE, FBLN5, FBXL4, FBXL5, FBXO24, FBXO25, FBXO38, FBXO42, FBXW2, FCGR1A, FCGR3A, FCHO2, FCHSD2, FCN1, FCRL1, FCRL6, FEM1B, FERMT3, FEZ1, FEZ2, FGD4, FGD5, FHIP1B, FHIP2A, FICD, FILIP1L, FKBP3, FKBPL, FLG, FLII, FLOT1, FLOT2, FLRT2, FLT3, FLVCR2, FLYWCH2, FMO3, FNDC3B, FNIP2, FOXA1, FOXB1, FOXD3, FOXL2, FOXN1, FOXN4, FOXO3, FRA10AC1, FSAF1, FTCD, FUBP3, FUT2, FXYD5, FXYD6, FZD5, G6PC3, G6PD, GAB2, GAB3, GALK2, GALNT14, GALNT2, GALR2, GAPVD1, GAS6, GATA6, GBGT1, GCA, GCDH, GCLM, GDPD1, GDPGP1, GET3, GFM2, GFOD1, GFOD2, GGCX, GGT1, GID8, GIGYF2, GIMAP1, GIMAP7, GINS2, GINS3, GIT2, GJB6, GK, GK5, GLB1L2, GLI1, GLT1D1, GLUL, GLYCTK, GNA15, GNAL, GNAQ, GNG5, GNL2, GNL3, GNL3L, GOLGA8F, GOLGA8H, GOLGA8J, GOLGA8O, GOLGA8Q, GOLGA8R, GOLGB1, GOLT1B, GP6, GPA33, GPATCH11, GPATCH2, GPC3, GPN1, GPR162, GPR17, GPR176, GPR180, GPR37L1, GPRC5A, GPSM3, GRAMD1A, GRAMD1C, GRB10, GREM2, GRIK4, GRIN2A, GRIN3B, GRINA, GRK1, GRK3, GRM4, GRM6, GRPEL1, GRPR, GSK3A, GSTM4, GSTO1, GTF2E1, GTF2F1, GTF2H2, GTF3C6, GTPBP8, GUCD1, GYG1, H2AB3, H2AC16, H2BC12L, H3-3A, H3C8, HAGH, HAUS1, HAUS2, HAUS4, HAUS6, HCFC1R1, HCLS1, HDAC4, HDAC8, HEG1, HELZ, HEPHL1, HERC4, HERPUD1, HIBADH, HIC1, HIF1A, HIF3A, HIGD2A, HINT2, HIRIP3, HK2, HK3, HLA-DOB, HLA-G, HLX, HMGA1, HMGCS2, HMGXB4, HMOX1, HNF4A, HOMER2, HORMAD1, HOXB13, HOXB8, HPD, HPS1, HRH2, HRNR, HS3ST5, HS6ST2, HSD17B1, HSD17B13, HSD17B14, HSPA1B, HTR3C, HTRA2, HTRA3, HTRA4, IARS1, IBA57, ICMT, IDO2, IFFO1, IFI30, IFNAR2, IFNGR1, IFT122, IFT57, IGDCC4, IGF2R, IGFLR1, IGIP, IGL, IGLON5, IK, IL11RA, IL23R, IL24, IL4R, IL6R, ILK, IMPDH1, INO80, INPP1, INTS10, INTS3, INTU, IPO5, IRAG1, IRAK3, IRF2BP2, IRF6, IRS1, ISCU, IST1, ITFG1, ITGAE, ITGAM, ITGB2, ITPKB, ITSN2, JAG1, JAK3, JAM2, JAML, JARID2, JAZF1, JMJD8, KALRN, KAT6A, KCNB1, KCNH4, KCNK12, KCNK6, KCNMB1, KCNMB4, KCTD11, KCTD9, KDM3B, KDM7A, KIAA0825, KIAA1217, KIAA1549L, KIDINS220, KIF15, KIF18A, KIF18B, KIF1A, KIF1B, KIF27, KIF5C, KIRREL2, KLF11, KLF7, KLF8, KLHL2, KLHL29, KLHL6, KLK1, KLKB1, KNG1, KNL1, KREMEN1, KRT77, KYNU, L3MBTL4, LACC1, LAMB1, LAMTOR4, LARP4, LARP7, LASP1NB, LBR, LCA5L, LCORL, LCP2, LDB3, LDHB, LDHD, LEPROTL1, LETM2, LGALS1, LIMK2, LMAN2, LMTK1, LMX1B, LNPK, LONP1, LPCAT1, LRFN1, LRP1, LRP2BP, LRPPRC, LRRC15, LRRC4, LRRC42, LRRC46, LRRC57, LRRC7, LRRC75A, LRRFIP2, LSG1, LSM2, LSM3, LSM4, LSM6, LTB, LTF, LY9, LYPD2, LYPD6, MACROD2, MAGED1, MAGED4, MAML1, MAOA, MAP1A, MAP2K1, MAP2K5, MAP2K6, MAP3K3, MAP3K6, MAP7, MAPK14, MAPK1IP1L, MAPK3, MAPK8, MARCHF10, MARCHF2, MARCO, MBD3, MBD5, MCAM, MCEMP1, MCM3, MCM4, MCMBP, MCOLN1, MCTP1, MCTP2, ME1, MED24, MED26, MEF2C, MEFV, MEIS2, MEIS3, MELK, MEP1B, METTL9, MEX3D, MGAM, MGAM2, MGLL, MGST3, MICU3, MID1, MID1IP1, MINPP1, MKNK1, MLLT1, MLPH, MLST8, MLX, MMACHC, MMP11, MMP13, MMP14, MMP17, MMP23B, MMP25, MMP9, MOAP1, MON1B, MPDU1, MPEG1, MPHOSPH8, MPIG6B, MPP1, MPP3, MPPED1, MPZL3, MRAS, MRE11, MRM2, MROH6, MRPL3, MRPL32, MRPL9, MRPS21, MRPS22, MRPS26, MRTFB, MS4A14, MS4A7, MSANTD2, MSRA, MSTO1, MT-ND1, MT-ND2, MT-ND5, MT-ND6, MTBP, MTCL2, MTHFS, MTHFSD, MTM1, MTMR10, MTMR4, MTRF1, MTX2, MUC12, MUC17, MVD, MYB, MYBL1, MYBPC1, MYBPC3, MYH10, MYH9, MYL6, MYL9, MYO10, MYO1A, MYO1B, MYO1F, MYOM1, MYPN, NAA38, NAALAD2, NAGA, NAGPA, NALF1, NAP1L2, NAPG, NAPSA, NARS1, NAT16, NAV3, NBEAL2, NBPF19, NCALD, NCAPH, NCF2, NCF4, NCKAP1, NCKAP1L, NCKAP5L, NDST2, NDST3, NDUFA2, NDUFAF3, NDUFS3, NDUFS6, NEK11, NEK6, NEMP1, NEU4, NFATC1, NFIB, NFKB1, NHSL1, NIBAN1, NIFK, NIN, NISCH, NKAIN3, NKAP, NKIRAS1, NLRC4, NMNAT2, NMNAT3, NOA1, NOB1, NOC3L, NOL3, NOPCHAP1, NOTCH3, NOTCH4, NPAP1, NPDC1, NPHS1, NPIPA5, NPIPA7, NPL, NQO2, NR2F2, NR3C2, NRAP, NRXN2, NSL1, NSMF, NTAQ1, NTPCR, NUBPL, NUDT16, NUDT22, NUDT9, NUFIP1, NUMB, NUP155, NUP205, NUP214, NUP42, NXNL2, ODR4, OGFR, OLFM1, OLFML3, OPLAH, OSBPL9, OSCP1, OSER1, OST4, OSTF1, OTUD7B, OTX1, OXSM, OXSR1, P2RY14, PABIR3, PABPN1, PACSIN1, PADI4, PAF1, PAG1, PAK5, PALD1, PANX2, PAPSS1, PAQR4, PAQR5, PAQR7, PARD3, PARD3B, PARL, PARP2, PARP4, PATL1, PBRM1, PC, PCBP4, PCDH9, PCDHGA3, PCDHGB7, PCDHGC5, PCMT1, PCNA, PCNX1, PCOLCE2, PDAP1, PDCD2L, PDCD5, PDCD7, PDCL, PDE4B, PDE8A, PDGFC, PDIA2, PDIA6, PDK1, PDLIM5, PDSS2, PDXDC1, PDXK, PDZD8, PEAR1, PER3, PEX10, PEX16, PEX39, PFKFB3, PFKFB4, PFKP, PGBD4, PGD, PGGT1B, PGM1, PGPEP1, PGS1, PHEX, PHF14, PHF21A, PHGDH, PHLDB3, PHTF1, PICALM, PIGO, PIGU, PIGZ, PIK3CB, PIM1, PIP5KL1, PKLR, PKN2, PKP2, PKP4, PLA2G2A, PLAGL2, PLAU, PLBD1, PLCH1, PLEKHA2, PLEKHA5, PLEKHG7, PLEKHH2, PLEKHN1, PLEKHO2, PLET1, PLIN3, PLIN4, PLPP1, PLRG1, PLXNB2, PLXNC1, PLXND1, PMAIP1, PNPLA6, PNRC1, POGZ, POLD3, POLE3, POLL, POLR2E, POLR2J2, POLR3H, POLRMT, PORCN, POU2F1, POU2F2, POU5F2, PPAN, PPARG, PPIA, PPM1F, PPM1L, PPM1M, PPP1R12A, PPP1R16B, PPP1R3B, PPP1R3D, PPP2CB, PPP4R2, PPP6R2, PPP6R3, PPTC7, PRAMEF4, PRCD, PRDM11, PRDM4, PRDM5, PRDX3, PRELID3A, PREX1, PRF1, PRICKLE1, PRICKLE4, PRIM2, PRKACB, PRKCA, PRKCD, PRLR, PROC, PROK2, PROX2, PRPF31, PRPSAP1, PRR12, PRR36, PRR5, PRRC2C, PRRT1, PSEN1, PSMA6, PSMC5, PSMD12, PSMG3, PSPN, PSTPIP1, PTK2, PTK2B, PTK7, PTPN12, PTPN2, PTPRJ, PTPRZ1, PTRH2, PTS, PTTG1IP, PTX4, PUM3, PVR, PWP2, PWWP2B, PXK, PXN, PXT1, PYGL, QDPR, QRICH2, RAB11FIP3, RAB1B, RAB24, RAB27A, RAB2B, RAB39B, RAB3C, RAB5C, RAB6D, RABAC1, RABGAP1L, RABL6, RACGAP1, RAD51D, RAD54B, RAD54L2, RALGAPA1, RALGAPA2, RAMAC, RAP1A, RASGRF1, RASSF2, RASSF7, RBBP9, RBIS, RBL2, RBM25, RBM38, RBM7, RBMS1, RCBTB2, RCC1, RCN2, RCOR1, RCVRN, RESF1, RETN, RETREG2, REX1BD, RFLNA, RFNG, RFX5, RGL2, RGL4, RGMA, RGP1, RGPD3, RGPD6, RGS10, RGS14, RGS18, RGS6, RHOC, RIMOC1, RIMS3, RIN2, RIOK2, RITA1, RNF10, RNF103, RNF121, RNF123, RNF13, RNF146, RNF149, RNF187, RNF216, RNF24, RNF6, RNPEPL1, ROCK1, RORB, RPAP3, RPGRIP1L, RPL18A, RPL22, RPL23, RPL30, RPL31, RPL36, RPL38, RPS11, RPS15A, RPS19, RPS20, RPS28, RPS5, RPS6KA1, RRBP1, RREB1, RRP15, RSAD1, RSKR, RSPH9, RTF2, RTL8A, RTN1, RTN4, RTP4, RUFY1, RUFY3, RUNX1, RUNX3, RUVBL2, S100A12, S100A16, S100A8, S100A9, SAC3D1, SAFB, SARAF, SATL1, SAV1, SBF2, SBNO1, SBNO2, SCAMP5, SCCPDH, SCHIP1, SCIN, SCML1, SCNM1, SCRN1, SCUBE2, SCYL3, SDCCAG8, SDHAF2, SDHC, SDR39U1, SEC14L1, SEC14L2, SEC31A, SECISBP2L, SELENOW, SEMA3C, SEMA4A, SEMA4B, SEMA5B, SERTAD3, SERTAD4, SESN2, SESTD1, SETD4, SEZ6L, SFR1, SGSM3, SH3BGRL, SH3BGRL3, SH3BP5L, SH3GL1, SH3GL3, SH3GLB1, SH3PXD2B, SHC1, SHCBP1, SHISA4, SHKBP1, SIDT1, SIGLEC9, SIGMAR1, SIMC1, SIPA1, SIPA1L1, SIPA1L2, SIRAL1, SIRAL2, SIRT7, SLA, SLC12A2, SLC12A5, SLC12A6, SLC13A4, SLC14A1, SLC14A2, SLC15A1, SLC15A2, SLC16A3, SLC17A3, SLC1A5, SLC22A15, SLC22A4, SLC24A2, SLC25A18, SLC25A25, SLC25A40, SLC25A44, SLC26A8, SLC28A1, SLC30A4-AS1, SLC35E1, SLC35F1, SLC36A1, SLC36A4, SLC37A2, SLC39A11, SLC46A2, SLC4A1, SLC4A8, SLC60A1, SLC6A16, SLC6A17, SLC6A18, SLC6A3, SLC6A6, SLC6A7, SLC71A2, SLC7A1, SLC8A1, SLC9D1, SLCO3A1, SLFN11, SMAD1, SMAD9, SMAP2, SMARCD3, SMARCE1, SMC1A, SMC4, SMCO4, SMG7, SMIM20, SMPDL3A, SMS, SMTNL1, SNAPC2, SNAPC5, SNED1, SNN, SNRPA, SNRPC, SNRPD1, SNX1, SNX18, SNX24, SNX29, SOCS5, SORBS3, SOX1, SPA17, SPACA6, SPACDR, SPAG1, SPAG4, SPAG7, SPAM1, SPATA31D1, SPEN, SPIN4, SPINT1, SPRED1, SPRYD3, SPTBN2, SRBD1, SRD5A3, SREBF1, SREBF2, SRGAP2, SRPK1, SRPK2, SRSF3, SRSF4, SRSF8, SSC4D, SSH2, SSR4, SSTR2, ST13, ST18, ST3GAL4, ST6GAL1, ST6GALNAC3, STAB1, STAT5A, STAT5B, STBD1, STEAP4, STK16, STK32B, STX10, STXBP3, STYX, SUFU, SULF1, SURF1, SUSD1, SUSD2, SUSD4, SVEP1, SVIL, SWAP70, SWT1, SYF2, SYNE1, SYNE2, SYNJ1, SYNM, SYT12, TACC3, TADA2A, TAF1A, TAF1D, TAF4B, TAF9B, TAOK3, TAPT1, TARBP2, TBC1D13, TBC1D14, TBC1D2, TBC1D8B, TBCA, TBP, TBX20, TBXAS1, TCEAL1, TCF19, TCF7L2, TDO2, TDRD9, TEAD3, TECPR2, TENT4A, TESC, TESK1, TEX14, TEX38, TFDP1, TFDP2, TFR2, TGFB1, TGFBI, TGFBR1, TH, THAP4, THAP6, THOP1, THSD7A, TIAM1, TIGD6, TIMM10B, TIMM23, TINCR, TLCD1, TLE3, TLE4, TLR10, TLR5, TLR7, TLX1, TM2D1, TM6SF1, TMC6, TMCC1, TMCC3, TMED7, TMEM126A, TMEM129, TMEM144, TMEM160, TMEM165, TMEM213, TMEM223, TMEM240, TMEM243, TMEM258, TMEM65, TMEM88, TMEM8B, TMLHE, TMOD2, TMOD3, TMPO, TMPRSS4, TMUB2, TNFRSF1A, TNFRSF8, TNIP1, TNS4, TOMM20, TOP3A, TOR4A, TP53I11, TPH1, TPH2, TPM4, TPPP3, TPR, TPRA1, TPRKB, TPSB2, TPSD1, TPX2, TRAF3, TRAK1, TRAPPC4, TRAPPC6A, TREH, TRIM10, TRIM25, TRIM44, TRIM71, TRIO, TRMO, TRMT44, TRMT9B, TRNT1, TRPM2, TRPV4, TSEN15, TSGA10IP, TSNAX, TSPAN14, TSPAN4, TSPAN5, TSPO, TSPYL2, TSR3, TSSK3, TSTD3P, TTI2, TTN, TTYH3, TUBA3D, TULP3, TULP4, TUNAR, TVP23A, TWF2, TXN2, TXNDC2, TXNRD2, TXNRD3, UBA52, UBAC1, UBAP1, UBAP1L, UBAP2, UBAP2L, UBB, UBE2E3, UBE2I, UBE2J2, UBE2W, UBE3D, UBIAD1, UBP1, UBQLN2, UBQLN4, UBR5, UBXN2A, UGCG, UGT3A2, UGT8, UHRF2, ULK2, UNC13A, UNC50, UNKL, UPF3A, UQCR11, UQCRHL, URI1, USF2, USP29, USP32, USP8, UVSSA, UXT, VAMP7, VANGL2, VARS2, VAV1, VCAN, VEPH1, VKORC1L1, VMP1, VNN2, VPS29, VPS9D1, VWF, WAC, WASF1, WBP11, WBP1L, WBP2, WDFY3, WDFY4, WDR20, WDR26, WDR37, WDR49, WDSUB1, WFDC1, WIPI2, WIZ, WNK1, WNK2, WNT5A, WSB1, WSB2, WWC3, XIRP1, XKR6, XKR8, XPNPEP1, XPNPEP3, YBX1, YBX3, YEATS2, YIF1B, YKT6, YPEL2, ZAP70, ZBED11, ZBTB21, ZBTB22, ZBTB33, ZBTB49, ZBTB5, ZC3H11D, ZC3H6, ZC3H8, ZCCHC17, ZCCHC4, ZDHHC16, ZDHHC8, ZDHHC9, ZEB2, ZFP14, ZFP90, ZKSCAN2, ZKSCAN8, ZMAT2, ZMYM6, ZMYND15, ZMYND19, ZNF106, ZNF112, ZNF138, ZNF154, ZNF155, ZNF169, ZNF174, ZNF184, ZNF185, ZNF189, ZNF213, ZNF226, ZNF229, ZNF235, ZNF254, ZNF256, ZNF292, ZNF316, ZNF34, ZNF407, ZNF410, ZNF418, ZNF423, ZNF425, ZNF438, ZNF443, ZNF444, ZNF445, ZNF486, ZNF519, ZNF524, ZNF532, ZNF540, ZNF562, ZNF571, ZNF593, ZNF606, ZNF613, ZNF616, ZNF624, ZNF629, ZNF630, ZNF646, ZNF677, ZNF695, ZNF703, ZNF704, ZNF746, ZNF749, ZNF787, ZNF844, ZNF85, ZNF862, ZNF865, ZNF93, ZNHIT1, ZNHIT6, ZSCAN22, ZSWIM6, ZSWIM7

Column: 12916_2023_2766_MOESM1_ESM.xlsx-S3-Supplementary_Table_3_Predicted_upstream_regulators_in_all_time_points_TP_Fishers_p-value_0_05
Genes (1110): ABCA1, ABCA3, ABCA7, ABHD5, ABI1, ABI2, ABL2, ABLIM1, ABLIM2, ABLIM3, ACACA, ACACB, ACAT2, ACBD3, ACKR3, ACLY, ACSL1, ACSL3, ACSL4, ACSS2, ACTB, ACTN4, ACVRL1, ADA, ADAM17, ADAM19, ADAM21, ADAMTS12, ADCY2, ADCY3, ADCYAP1, ADGRF5, ADIPOQ, ADIPOR2, ADM, ADTRP, AEBP1, AGA, AGER, AGPAT2, AGT, AKAP12, AKAP13, AKT1, ALDH3A2, ALG2, ALKBH1, ALOX5, ALX4, AMELY, ANGPTL3, ANGPTL8, ANLN, ANO1, ANTXR1, ANXA2, AP2M1, AP3B1, APC, APH1A, APLNR, APOE, APOL6, APP, ARID2, ARNT2, ASB7, ASCL2, ASF1B, ASGR1, ASXL1, ATG7, ATIC, ATP13A2, ATP6V0A2, ATXN1, AURKA, BACH1, BANF1, BAP1, BARD1, BARHL2, BARX1, BARX2, BAX, BAZ1A, BCL6B, BDNF, BECN1, BEX2, BGLAP, BHLHE41, BLOC1S5, BLOC1S6, BMI1, BMP10, BMP4, BMP7, BNIP3L, BPIFB1, BRCA1, BRD2, BRD3, BRD4, BRD8, BRIP1, BSCL2, BTBD7, BTC, BTNL2, C2, C9orf72, CA1, CACNA1A, CACNA1C, CACNB2, CALCOCO1, CALML3, CAMKK2, CAPN3, CASP2, CASP6, CASR, CASS4, CASZ1, CBFA2T3, CBFB, CBL, CCAR1, CCAR2, CCDC62, CCDC80, CCL18, CCL5, CCN1, CCN3, CCN5, CCN6, CCNA2, CCNC, CCND1, CCNE1, CCNK, CCR1, CD151, CD164, CD24, CD247, CD28, CD2AP, CD38, CD3E, CD40LG, CD44, CD46, CD5, CDC23, CDC27, CDC42BPB, CDCA7L, CDH16, CDK2, CDK20, CDK2AP1, CDKL2, CDKN1A, CDKN1B, CDX1, CDX2, CEACAM1, CEBPA, CEBPD, CEBPE, CELF1, CETP, CFB, CFD, CFI, CHADL, CHCHD5, CHD7, CHL1, CHMP3, CHST11, CIITA, CIP2A, CISH, CITED4, CLCN3, CLCNKB, CLDN1, CLEC11A, CLEC4G, CLK3, CLOCK, CLTA, CLTB, CLTC, COG7, COL11A1, COL17A1, COL4A3, COL6A1, COLQ, COMMD1, COP1, CPB1, CREB1, CRHR1, CSE1L, CSF1, CSF1R, CSF2, CSF3, CSF3R, CST4, CST5, CTBP1, CTNNA1, CTNNB1, CTSH, CTSO, CTSS, CUL4B, CUX2, CX3CL1, CXCL12, CXCL8, CXCR1, CXCR5, CYP1B1, CYP24A1, CYP27A1, CYP4A11, CYP51A1, CYP7A1, CYSLTR1, DAP3, DBI, DDX1, DECR1, DGAT2, DGKD, DHCR24, DIAPH1, DIAPH3, DIRAS3, DKK3, DLC1, DLX4, DLX5, DLX6, DMD, DMRT1, DMTN, DNAH5, DNAH8, DNAJC3, DPP4, DSC2, DSCAM, DSP, DVL3, DYRK1A, E2F1, E2F3, E2F4, E2F6, E2F8, ECE1, ECSCR, ECSIT, EDF1, EDN2, EFEMP2, EFNB2, EGR2, EGR4, EHHADH, EIF3E, EIF3I, EIF4E, EIF4G1, ELF5, ELK3, ELK4, ELMO1, ELOVL5, EN1, EP300, EP400, EPAS1, EPO, EPS15, ERBB2, ERG, ERH, ESR1, ESR2, ESRRB, ETHE1, ETS1, ETS2, ETV4, ETV5, EVC, EVL, EZR, FABP1, FABP2, FAM13A, FAM168A, FANCE, FANCF, FANCG, FANCL, FAS, FASN, FBLIM1, FBXL17, FBXO22, FBXO31, FBXW7, FCGR1A, FDFT1, FERD3L, FERMT1, FERMT2, FES, FEV, FGF10, FGF16, FGF18, FGF21, FGF3, FGF4, FGFR1, FHIT, FHOD1, FLCN, FLI1, FLNA, FLT1, FNDC5, FOLR1, FOS, FOSB, FOXH1, FOXJ2, FOXK1, FOXL1, FOXM1, FOXO1, FOXO3, FOXO4, FOXP3, FRAT2, FURIN, FYB1, FZD2, G0S2, G6PD, GAB1, GABPB2, GADD45GIP1, GATA1, GATA2, GATA4, GATA5, GATA6, GBP2, GCH1, GCN1, GDNF, GET1, GFRA1, GGA1, GH1, GHRL, GIT1, GLI1, GNA12, GNA14, GNA15, GNB3, GNRH1, GOLGA3, GON4L, GPAT3, GPR174, GPR34, GPRC6A, GPS2, GRB14, GRHL2, GRK5, GRM7, GRN, GRSF1, GSDMB, GSKIP, GSR, GSTM5, GTF2E1, GTF2E2, GTF2F1, GTF2H4, GTF3A, GTPBP4, GUSB, GYS2, H1-2, H2AZ1, H2BW2, HAND2, HBEGF, HCK, HDAC1, HDAC3, HDAC4, HDAC6, HDLBP, HES7, HEXIM1, HEY1, HEY2, HGF, HIC1, HIF3A, HINT1, HIVEP3, HMGN5, HMOX1, HNF4A, HNRNPA2B1, HNRNPK, HNRNPM, HOPX, HOXA1, HOXA10, HOXA13, HOXA3, HOXA9, HOXB3, HOXC6, HOXC9, HPGDS, HPSE, HRAS, HRG, HSD17B10, HSD17B4, HSF1, HSP90AB1, HSP90B1, HSPA2, HSPA5, HTR4, ICAM5, ID2, ID3, IDH1, IDH3B, IFI6, IFITM1, IFNG, IFRD1, IGF2, IGF2BP2, IGFBP3, IHH, IKBKB, IKZF1, IKZF3, IL10, IL11RA, IL13, IL15, IL16, IL17RA, IL1B, IL2, IL23A, IL3, IL32, IL33, IL4, IL5, IL6, INSIG1, INSIG2, INTU, IPO9, IQGAP2, IRF1, IRGM, ITGA1, ITGAL, ITGAV, ITGB3, ITPR2, JAG1, JAM2, JPH2, JUN, KAT5, KCNA1, KCNE3, KCNJ12, KCNK9, KDM1A, KDM3A, KDM3B, KDM5A, KDM5B, KDM8, KIF4A, KIT, KITLG, KLF1, KLF15, KLF2, KLF3, KLF5, KLF6, KLK4, KRAS, L1CAM, LAMA1, LAMA2, LAMA5, LAMC1, LAMTOR1, LAMTOR2, LARP1, LAT, LATS1, LATS2, LCAT, LCK, LDB1, LDLR, LEP, LEPR, LGALS1, LHCGR, LIF, LIMS1, LIMS2, LIN28A, LIN7C, LIPE, LMAN1, LMNB1, LMO2, LMO4, LONP1, LPCAT3, LRP2, LRP4, LRP8, LRPPRC, LRRC17, LRRC8C, LRRFIP2, LSP1, LSS, LTB4R, LTB4R2, LUC7L3, MACROH2A1, MADD, MAFB, MAML2, MAML3, MAP1B, MAP2K4, MAP2K5, MAP4K4, MAP7, MAPK7, MAPT, MARCHF4, MARCHF6, MARCHF9, MARCO, MASTL, MAT2A, MAX, MBTPS1, MCM2, MCM3, MCM4, MCM7, MED13, MED4, MEF2C, MEOX1, MEOX2, MEP1B, MESP1, MESP2, MET, MFAP2, MFSD2A, MITF, MKI67, MLLT11, MLLT3, MLX, MLXIPL, MMP1, MMP10, MORF4L1, MORF4L2, MRAS, MRPL12, MRTFA, MRTFB, MSR1, MSX2, MT-CO1, MT-ND1, MT-ND2, MTF2, MTOR, MTPN, MTTP, MUC16, MXD1, MYB, MYC, MYCL, MYCN, MYH9, MYL9, MYO5A, MYOCD, NACC2, NAE1, NBR1, NCK1, NCOA1, NCOA2, NCOR2, NCSTN, NDUFA13, NEDD8, NEU1, NEUROD1, NEUROD2, NEUROD6, NF2, NFATC3, NFIC, NFX1, NFYB, NFYC, NGF, NKX3-1, NLN, NLRP10, NOC2L, NOD2, NOG, NOS3, NOSTRIN, NPC1, NPC2, NPM1, NQO2, NR1D1, NR1H3, NR2F2, NR3C1, NRAS, NRG4, NRXN1, NSUN3, NTNG2, NUDT2, NUDT21, NUP107, NUP133, NUPR1, OBP2B, OBSCN, OGA, ONECUT1, ONECUT2, OPA1, OPRK1, OR51E2, ORC1, ORC2, ORC3, ORC4, OSBP, OSBPL8, OSM, OSMR, OXT, P2RY4, P4HA1, P4HTM, PAEP, PAFAH1B2, PAFAH1B3, PAK1, PAK2, PAK4, PARP2, PAX3, PAX5, PBX1, PCBP1, PCDH11Y, PCM1, PCYT2, PDCD10, PDE6B, PDGFD, PDGFRB, PDIA3, PDLIM2, PDPN, PDYN, PEX14, PFKFB1, PGF, PGR, PGS1, PHC1, PHC2, PHEX, PHF2, PHF20, PHF8, PHLPP2, PI4K2A, PIAS1, PIAS3, PIGG, PIK3CA, PINK1, PIWIL2, PIWIL4, PKM, PLA2G2A, PLA2G2D, PLA2R1, PLAC1, PLAGL1, PLAUR, PLCB4, PLN, PML, PMS2, PNPLA1, PNPLA2, POLG, PON1, POSTN, POU2F1, PPARA, PPARG, PPARGC1A, PPARGC1B, PPIG, PPP1R14B, PPP1R15B, PPP1R3G, PPP2R2D, PPP5C, PRC1, PRDM1, PRDM4, PRDX2, PRDX6, PRKACA, PRKCA, PRKCB, PRKCQ, PRKDC, PRMT6, PSEN1, PSEN2, PSENEN, PSMA7, PSMB11, PSMB2, PSMC3IP, PSMD4, PSME3, PTCD1, PTCH1, PTCRA, PTEN, PTF1A, PTGER2, PTGS1, PTH, PTH1R, PTHLH, PTK6, PTOV1, PTP4A2, PTPA, PTPN3, PTPN6, PTPRB, PTPRE, PTPRH, PTPRU, PTTG1, PURA, QRFP, RAB14, RAB27A, RAB9A, RABL6, RAD21, RAD54L2, RAD9A, RAF1, RALA, RALBP1, RANBP9, RARA, RASSF1, RASSF10, RB1, RBL2, RBM15, RBM39, RBP1, RBX1, RC3H2, RCAN1, RCE1, RDH5, REL, REST, RET, RFX1, RGS2, RHEB, RHOJ, RIC8B, RICTOR, RNF138, RNF149, RNF207, RNF40, ROCK2, ROR2, RPLP0, RPS15, RPS19, RPTOR, RRAD, RRP1B, RSL1D1, RUNX1, RUNX1T1, RUNX2, RUNX3, RUVBL1, RUVBL2, RXRA, RXRB, S100A4, S100A8, S100A9, SAA1, SAP30, SATB1, SCAI, SCAP, SCD5, SCGB1A1, SCLY, SCUBE3, SCYL2, SDCBP, SEC22B, SECISBP2, SEM1, SEMA3F, SENP1, SEPHS1, SEPTIN9, SERPINE2, SETD2, SF3B2, SFPQ, SFRP1, SFRP4, SFTPB, SFTPD, SGSM1, SHCBP1, SI, SIGLEC7, SIGLEC9, SIRT6, SIX1, SKP1, SLA, SLC16A3, SLC25A10, SLC2A12, SLC2A4, SLC39A8, SLC4A1, SLC5A5, SLC6A2, SLC6A3, SLC8A1, SMAD1, SMAD4, SMAD9, SMARCB1, SMARCE1, SMOC2, SMTNL1, SMYD1, SNAI1, SNAI2, SNCA, SNCB, SND1, SNIP1, SNRPN, SNTB1, SNW1, SNX27, SOCS2, SOCS6, SOD1, SOD2, SOD3, SOST, SOX14, SOX2, SOX4, SP1, SP110, SP7, SPI1, SPIB, SPR, SPRY2, SPZ1, SRA1, SREBF1, SREBF2, SRF, SRPK3, SRRM1, SRY, SS18, SSRP1, SSTR3, ST14, STARD3, STAT3, STAT6, STK11, STK3, STOX1, STUB1, STX12, STX2, STX3, STX6, SULF2, SUMO2, SUMO3, SUN3, SUPT5H, SUV39H1, SUZ12, SYVN1, TAAR1, TAF4, TAL1, TBX1, TBX2, TBX21, TBX3, TBX5, TCF12, TCF4, TCF7, TCF7L1, TCF7L2, TCL1A, TCOF1, TDO2, TEAD1, TEAD2, TEAD4, TET2, TEX11, TFAP2A, TFAP2B, TFDP2, TFE3, TFEC, TFF1, TFF3, TFRC, TGFB1, TGFBR1, TGFBR2, TGM2, THAP11, THEM4, THOC1, THPO, THSD4, TIMP3, TINCR, TJP1, TLCD3A, TLE3, TM7SF2, TMBIM1, TMEM119, TMEM139, TMEM178A, TMOD1, TNF, TNFRSF10A, TNFSF11, TNFSF12, TNNC1, TOB2, TOR1A, TP53, TP63, TP73, TRIM28, TRIM29, TRIM33, TRPS1, TRRAP, TSHZ3, TSN, TTF1, TTL, TWF2, TWIST1, TWIST2, TWNK, TXN2, UBE2D1, UCN2, UCP1, UHRF2, URGCP, UROS, USF2, USP12, USP14, USP22, USP7, UTS2R, VAV1, VCAM1, VCAN, VDR, VEGFA, VHL, VTN, WAC, WBP2, WNK3, WNT7A, WRN, WT1, XBP1, YAP1, YWHAQ, YWHAZ, ZBED6, ZBTB17, ZBTB32, ZBTB46, ZBTB7A, ZC3H8, ZEB1, ZEB2, ZFP36, ZFPM1, ZG16B, ZMYND10, ZNF106, ZNF184, ZNF382, ZNF423, ZNF433, ZNF521, ZNF652, ZNF750, ZUP1, ZXDC, ZYG11A, ZYG11B

Column: 12916_2023_2766_MOESM1_ESM.xlsx-S4-Supplementary_Table_4_Differentially_expressed_genes_DEGs_distributed_per_GEDI_map_tile_based_on_Pearson_s_correlation_of_gene_expression_values
Genes (80): ADCY8, ARHGAP30, ATG7, BAIAP2L2, BCL2L2, BMAL1, BPGM, BRCA2, CARF, CCDC88B, CIROZ, CTSO, DHX16, DNM1L, DOCK7, EXOC6, FAM217B, FBXO25, FHIP2A, FUBP3, GET3, GPA33, GPATCH11, GPSM3, GRPEL1, GRPR, GUCD1, HAUS4, HTRA2, IFT122, INPP1, IPO5, JAML, JARID2, LARP7, LMAN2, MEX3D, MYBPC3, NAV3, NIN, NOA1, NUP155, NUP214, OGFR, PCNA, PDXK, PEX16, PIGU, POU5F2, PPP1R16B, RAB39B, RASSF7, RPL36, RUFY3, SCYL3, SIGMAR1, SLA, SLC46A2, SMC4, SNAPC5, SNX29, SRPK1, SSR4, STX10, TBC1D13, TBC1D14, TFDP2, TGFBR1, TSR3, ULK2, URI1, UXT, VAV1, WNK1, XPNPEP1, ZMYM6, ZNF213, ZNF418, ZNF486, ZNF613
